Source: Rummagene, which extracts columns of genes from supplementary tables. Genes are given as human symbols even where the study used another organism, and not in the table's order.

Genes (9): SLC24A2, HLCS, CIITA, EPHB2, GEM, ACACB, PTPRD, DSG4, ROBO2
Column: 12931_2016_Article_495.nxml--Gene
Caption: GWAS of cough, dyspnea and phlegm are shown in Additional file 1: Figures S1, S**2**  Top SNPs (n = 17) associated with cough in the GWA study (all P < 1.0 × 10−4)OR638 kb 3′ of SFTA1P60 kb 5′ of SPRED227 kb 5′ of ZNF717SLC24A2CIITA126 kb 5′ of NDN3.9 kb 3′ of TBCA77 kb 3′ of HINT1EPHB2ROBO2ACACBA2MP1GEMDSG4HLCSPTPRD

Genes (5): ABCA13, ZNF765, IDO2, AMPD3, REV3L
Column: 12931_2016_495_MOESM1_ESM.docx-2-Gene

Paper: PMC5223330
